Gene lists read by software from the paper's tables and supplementary files (Rummagene). Names were converted to human gene symbols, whatever the organism studied; row order is not kept.

Genes (10): POU1F1 KLF4 GRHL2 AR MITF NR5A2 HOXA2 NR0B1 HNF4G ELF5
Column: rsos.220031.nxml-Table_2-name
Caption: hepatocyte nuclear factor 4 gamma (HNF4G)). The most statistically significant TMRs are presented in **table 2**  The most statistically significant TMRs and their functional description. NES = GSEA normalized enrichment score, p-value = NES p significance value, LFC = cases versus control TF LFC (* = adj. p-value < 0.05)NR5A2HNF4GPOU1F1GRHL2MITFHOXA2KLF4ARELF5NR0B1

Paper: PMC9114937
